Gene lists read by software from the paper's tables and supplementary files (Rummagene). Names were converted to human gene symbols, whatever the organism studied; row order is not kept.

Genes (199): RIOK1, RAB29, ZDHHC6, ASCL1, FYB1, ITM2B, HMGCS1, CLASRP, ODAD3, BRCA2, PRR11, FANCD2, COL4A5, RUNDC1, LRRC72, MINAR1, GPCPD1, DCAKD, CD300LG, ATOSA, KPNA7, MSX2, STRC, HTR3B, CSTF2T, C2CD4C, ATG3, DYDC2, MAST2, TMEM217, PTP4A2, TMEM87A, TRAM1L1, MED29, MED8, TWF1, KDM5C, PUS7L, MCUB, SPX, ARID3B, KNL1, DENND10, SLC30A9, PHRF1, LPIN2, ARHGEF3, CPD, KIF18B, ZNF335, TMEM140, PGD, YIPF1, OPA1, PSMB8, HLA-G, RAI2, FTCD, SOCS7, CHRNA1, CDK5RAP3, MAT2A, KBTBD2, LEO1, CES1, SLC2A1, GTF3C2, NTN5, FUNDC1, DNAJC5, MINAR2, MBOAT2, SACK1D, CCDC77, CARS2, LARP6, PPHLN1, IFNAR2, APEH, GTF3C5, CAP1, NCAPG, GDPGP1, GNG2, TMEM181, QKI, MTUS1, CTNNA2, ATG101, SYNE2, TRAM2, TRIM68, URGCP, TXLNA, EPRS1, SUSD6, GDAP1, CDCA3, KRTAP4-11, CASP6, RND1, RDH14, SLC9A9, SUCO, SYT3, SLC35F3, NDC80, ECI2, CLASP1, RBKS, PSME1, MAPK7, FBXO24, SPAG9, DNAJB13, KCTD18, LDHC, NPY2R, MYT1L, OSMR, HTATIP2, CD247, PTPRR, OXCT1, EBPL, CRIP3, PSMD4, EMC3, MMS19, PARD6G, KAZALD1, CNN3, TRAF2, IPO8, ARL15, KNSTRN, GNG8, ZFAND3, ALPK3, CHADL, SLAMF1, PON3, RANBP9, GPR17, CHD1L, KIF20A, BLMH, LIPA, PPP3CC, E2F7, SP110, FGF5, CYB5R3, NPAT, GABRG1, TINF2, WASHC2A, ERBB4, G6PD, TMEM268, DIAPH3, CENPU, SHCBP1, NID1, CAP2, B2M, IFIT2, DCUN1D2, NAA50, CYB5R2, CFHR2, SYCP2L, NDUFS3, MPI, COG3, GGH, SFRP1, MFN1, KLHL41, TAOK1, VAPB, GNPTAB, PSME4, GSDMD, TRIO, MFSD8, RFXANK, LAMP2, MUC13, VPS4B, PLA2G15, CIB1, GSTT1, ADAM9, SBDS, IL9R, VIPAS39, SULT4A1, USF1
Column: mmc2.xlsx-S6-Unnamed_20

Genes (190): PAWR, OPLAH, NR5A1, PYGO1, FCF1, ENTREP2, TFR2, NUDT13, VAMP4, NEDD4L, VPS33B, BUB1B, PALM, KIR2DL3, ADAMTSL2, ACTR3B, LCN1, CNN1, PDE1B, PRICKLE3, CDC20, PDIA5, PFKFB3, HSD11B1, H4C13, NRIP2, ZKSCAN5, ZDHHC11, ATAD3A, CDK16, KANK3, QTMAN, LTB4R, IL37, TONSL, FOXL1, HMCES, HOXD12, TICAM1, NUDT6, TTPAL, MEGF8, ZNF174, LTK, RBM19, SHARPIN, PIGF, KRT81, ACOX3, TSSC4, PTCD1, S100A7, SAMD4B, NHERF2, ACYP2, ZNF7, PHGDH, ZNF639, GDNF, CHGA, ADRM1, IFNW1, PLEKHJ1, OPRD1, SRPRB, BAHD1, F10, DKK4, NECAB3, TARS2, NPY4R, KLHL12, CYREN, CES1, GPT, FRK, NBEAL2, RAP1B, DHX8, SOX18, C1orf50, ZNF34, LIG3, THOP1, TSR2, DGKQ, ANKS1B, CYP2U1, OR7E24, NPAS1, NME3, TERF2IP, MAP3K13, PTX3, FABP6, MAST4, KAZN, POM121, VCP, CHTOP, UCP1, DAXX, GAMT, ABO, ZFPL1, RBM17, SUPV3L1, SMS, SPEF1, PRIM2, GYPE, TMEM214, SIGLEC9, CYRIA, GPR137B, ORC1, PTPN13, SH3GL1, PLEKHA4, HSF2, TSPAN31, TCAP, EEF1A2, ANGPTL3, HCN2, ANKRD40, MRTO4, KHDRBS3, DNAI1, PPP2R3B, ZNF696, VAPB, AQP9, PGP, KCNN4, TUBA3D, PEX10, H2AC15, SLC7A7, CARD9, TMED3, ASTN2, SSTR5, CISH, AEBP1, EIF1B, NPPC, CCL27, MPST, TMEM132A, ACOT7, NDOR1, SMPDL3A, VCX2, MAP3K12, ASCL2, PGK2, FABP3, PARVB, CXADR, LILRA4, LRCH1, CRABP1, RNASEH1, TRAF3IP2, NMUR1, C10orf95, NAMPT, KLHL1, LRRC14, LYRM1, TGDS, GSG1, LTBP4, GDAP1L1, RPAP1, SLC22A1, BPNT1, CCNE1, DBN1, PRDM12, PODXL, TSFM, POLDIP2, PSMD5, NDP, RCL1, NR0B1, IMPDH1, COMMD4
Column: mmc2.xlsx-S6-Unnamed_21

Genes (100): GRPR, LRRC4, NMS, FRMPD3, ERFE, PELO, FABP9, PCSK5, STAR, REP15, GPM6A, ANKRD42, SLC35G3, ADGRB1, ESX1, NXPH2, SYN2, IGFN1, P2RX3, DMD, ERICH5, AGBL2, NKAIN3, ADH4, NPTX1, PLA2G1B, GPHA2, AQP2, MEGF8, CMTM5, KRTAP5-2, NAA11, ADAM28, SLITRK5, AVIL, TNFRSF21, PRM1, GAP43, KLHL13, NOX3, TDRD1, TNNC1, KCNC4, C8A, ST6GAL2, STBD1, STARD13, KRT9, ZDHHC11, GPR12, MOBP, RTP3, MEGF11, GLP2R, KRTAP6-2, HPD, LRRC2, SLC5A11, PCDH15, S100A16, RTL5, SLC17A2, SLC22A3, SYTL5, AQP4, HYI, SLC22A14, PTPN3, STAB2, CRYGS, RSPO2, RASAL2, TSHZ2, KCNMA1, DRGX, IL31RA, SYT8, CLDN4, MMP10, MESP2, ADGRG7, ACTRT1, SLC6A13, ALPK2, SLC25A29, DTNA, FLRT3, R3HDML, SLCO5A1, SLC36A2, SRPX2, MARCHF10, LGR4, MRGPRX1, SPATA31F3, USP17L5, ELOVL3, KCNAB1, ANKK1, SLAMF8
Column: mmc2.xlsx-S6-Unnamed_22

Genes (160): SCGB1A1, ZC3H12C, HRK, AGL, CLTCL1, PRAP1, INSYN2A, CXCL11, SCGB2A1, ZNF800, ABCC2, KRT83, CCDC81, GPM6B, OR6B1, KLHL14, VMO1, MBD3L1, KRTAP10-12, CHIA, RAB40AL, GP1BB, RDH16, ART4, IL4, RBPMS, NPY1R, AP1G2, CYP4A11, ARHGAP39, NDRG4, KRABD1, IDO2, NKX6-1, NR1I2, OTOF, AGBL4, RIPPLY1, C11orf52, SOX1, EFCAB3, PCDH9, PDZD7, MYL11, ARC, SOSTDC1, SPTA1, CAMK2A, RIBC2, GRB7, GRAMD1C, INSL5, ABCG5, RBP2, TEX22, ADAM20, SLC23A1, NHLH2, KRT80, KLK5, WT1, CLDN8, MTPN, ODAM, ZNF365, ELOVL7, HTR5A, FOXF2, PRKCZ, WDR97, KCNK12, STK32B, NRXN3, INTU, C19orf81, RRN3, IMPG1, RSPH10B2, ADH1B, KRTAP4-1, RAC3, AVPR2, PPDPFL, INHBC, ZNF653, BTNL2, DIRAS2, EYS, PALM, PDZRN3, SELP, GEM, TMC2, CHRD, ABLIM3, PLB1, CYP11B1, MORN4, ANKRD17, SLC13A2, PIM3, EGFLAM, CPLX2, PHYHD1, SLC6A1, CST1, HSD3B1, DAPL1, ANKFN1, IL2RB, POGLUT2, CUBN, MEGF6, KIF19, PLCD4, FRMD1, TAS1R1, CPLANE1, WASF1, IL22, KRT32, SPAG4, NR6A1, MCTP2, MORC1, HSD17B2, AQP10, CLDN4, BCO2, BMP10, ZNF507, GLRA1, KRT77, TNP1, PARD6G, PTPRB, DEFA5, SPAG9, GPR22, SCAMP5, RERG, IHH, SPINK7, ATCAY, ARMC3, MT1M, PAK5, DNAH1, CDT1, PPFIA4, KLLN, REN, DCDC2, OPRL1, CRHR1, CRYGN, TXK, CXorf51A, EQTN, KICS2
Column: mmc2.xlsx-S6-Unnamed_23

Genes (197): DGKK, OGFOD2, CFAP65, C2CD5, AQP12A, RNF11, RBP3, SEMA5B, HOXD13, UGT2B4, MARCHF4, ERCC6L, HOXA11, EPX, REG3G, KCNAB1, PRF1, YJU2B, KCNN2, WDFY1, CYB5R5, CD28, LRRN2, ROPN1L, OXCT2, CPOX, MYH7B, RIN3, KANK4, PIGB, SPRY4, KBTBD13, GEMIN7, GRM3, RPH3AL, RNF157, ARHGEF38, CFAP184, KYNU, MEP1B, DCDC2B, BCL2L12, ATXN7L2, SLC29A2, MYRF, KCTD18, LPAR2, IL2RA, PDE1C, PHF20L1, PPFIA2, ASCL1, LSM12, SRRM2, LCMT2, LRFN3, AHSG, SCT, FANCM, RAD9B, PIEZO2, CYP4X1, RAB4A, PUS7, AZIN2, KCNK15, FSTL5, CDH23, ELAC1, CIMIP5, LSM11, FAM168A, LRTM2, POU3F3, SETD1A, CHST8, BMP8A, KHK, PRM3, NDP, PPP1R26, ENPP6, TMEM26, BMP10, RIMS4, CENPM, DTL, ADAMTS16, HS3ST2, GPR161, PEG10, FZD4, FBXO32, ACTRT2, USPL1, NPEPL1, ZNF619, NPHP1, SEZ6L2, IHH, ELP6, CRKL, TH, FSCN3, SCN3B, GDPD1, DPF1, CBFA2T3, RGS7, METTL21A, ASPHD1, FRMPD2, KPTN, GP2, DNAI3, SBNO1, CNPY1, TMEM80, GINS2, WDR54, SLC12A5, POLRMT, LRRC36, LEMD1, MYPOP, CLCA4, ARMC6, MSLN, SLC35D2, STMN2, CCL28, ATOH8, NNT, REG1A, HIVEP2, DPF3, KIF3C, CATSPERD, FLT4, TMEM150B, MAZ, KIAA0825, ABO, GABRB2, FJX1, PKN1, FNDC8, KCNJ1, HECTD2, PIERCE1, TMEM200C, ADGB, PWP2, SMIM23, CFAP69, LYRM9, DDX23, KLHL15, RAP1GAP2, VGLL4, NPHP3, CNTN1, PMF1, RAD18, SNAPC2, COX4I2, SSUH2, SIDT1, RHD, AVP, TBX2, RAB39A, MMP7, PRIMA1, PABPN1L, SLU7, DRAXIN, CES5A, AARS2, CPLX3, FOXA3, ICA1L, ERICH2, THAP6, USP26, TBX21, ZNF235, RAB3B, CRISP1, AGAP1, WFDC2, CALCOCO2, TEX55, M1AP, SORT1, FASTKD4, ADCY10
Column: mmc2.xlsx-S6-Unnamed_24

Genes (156): SLCO2A1, ZNF485, OR1J4, CGN, PALS2, POU3F2, STYK1, ME1, IGSF11, KCNJ6, ZNF138, CTLA4, MAGEH1, LAMP5, FANCI, OLIG2, BMX, SCNN1B, TTC22, NPY2R, EIF2B2, YAP1, CLDN20, HOXA11, TAFA5, ODAPH, THRA, CABYR, RIPPLY1, GREB1L, LRRC31, CABP2, DEPTOR, STATH, PTPN5, PARG, SEMA4F, NCAM2, SLC38A4, GBP6, UPK1A, CMTM4, E2F8, GOLGA1, TATDN3, PBX1, KLHL3, ZNF624, DRAXIN, MYL5, TLR5, CYP4A11, PKLR, TUBB4A, TSPAN5, OR10D3, SERPINB13, TRMT61B, TMEM72, KIF18A, FBXO16, HTR3C, DRD2, DNAI3, DNAI4, CPO, SLC25A1, STRBP, ELMOD1, SLC1A7, CNKSR2, GPR19, KRTAP4-6, KRT72, IRF4, DPEP3, DOP1B, ERICH6, GSTM5, HIRIP3, OR7A5, PTHLH, KCNA4, SPRR4, BICC1, FBXL12, ERCC6L, PCDHGB6, CPLANE1, WNT2, TMEM225, SPRYD3, KRTAP19-3, TRAP1, PHAX, MT1E, GTF2H2, KRTAP2-4, GULP1, BNIP1, RIC3, VTCN1, EPYC, C12orf75, MYOC, A2M, ADAM20, CHRM4, EDA2R, GLDC, ZNF320, CFHR4, KCND3, PLK4, CDCA8, ABCA9, ANKRD29, SLC4A10, DIAPH3, RPAP3, ZNF354C, TACC2, CABS1, RAD21L1, AMPH, PKP3, PLCXD3, LARP6, TESPA1, SYNC, GABRB2, ZACN, CD28, ARHGAP20, ADGRA1, RAG1, ZNF544, ZBTB24, MED22, AJUBA, ZNF28, NXPH2, FKBP4, MTERF1, WBP2NL, STON1, PRICKLE2, ZNF789, TBXT, ZNF208, C4BPB, OR10C1, TSBP1, AP1S3, MTFP1, B3GALT2
Column: mmc2.xlsx-S6-Unnamed_25

Genes (188): ITM2A, KCNK1, HMGA2, AGT, CHST2, USP4, TUBA1A, DTNB, KCNC4, VDR, RAB40A, ENPP2, GADD45B, ABCA6, DCHS2, SAE1, DCSTAMP, RETSAT, B9D2, COL16A1, S100A11, TRIM31, KLK1, DIS3, NARS2, MECP2, COL4A5, IGF2BP3, MORF4L1, CDK1, NRG2, BIRC7, SLC6A12, BTG3, GNAL, KCNN1, PITPNM3, PNKP, TCN1, BOK, POLR2G, UVRAG, KCNJ6, RUNDC3B, ERH, WDHD1, IFNG, TESK2, OPLAH, GUCY1A2, SMIM10L1, CEND1, CLPX, TMEM59, PIGF, FUZ, FOXN1, APOB, LRRFIP2, CSNK2B, KLK5, KCNC1, HOXD9, CFI, NMUR1, STRA6, KCNV1, RFK, RPS23, FNBP1L, CARD14, SLC34A1, GZMH, CYP2W1, NOC3L, GNPDA1, AMT, MTFR1, IL27RA, JUP, CLIP1, INPP5J, C11orf68, IFITM2, OGFOD2, VTCN1, ZMYM5, MYL1, FAM32A, SULT1A2, TMPRSS15, B3GNT3, PDCD1LG2, GFPT2, SH2D4A, SH3GL3, CNMD, IL12A, CRYBA1, XRCC4, FCN2, HOPX, PTGER3, PROP1, ATP10D, PLA2G4C, PRKG1, EMD, CCDC51, NODAL, TRAF3, TENM1, NUP42, ATP9B, CPSF6, POU3F2, CDK6, FLVCR2, MYH7, HYAL4, MNAT1, LY75, PKLR, PGLYRP4, PPP1R14D, MAT1A, EDNRB, INTS7, SRPK3, RLBP1, RAB3D, WDR82, GPR173, SNCAIP, LMO2, DDX23, TRHR, AKR1A1, HGFAC, INTS11, MTOR, IFT70A, NEFH, TTLL7, STRN, ELOA2, BMP7, TIMM17A, SLC33A1, NES, ZBTB20, CPN1, PDCD2, CYP3A43, ZFTRAF1, PPARG, MAN2B2, RBPJ, HNF4G, DIPK1A, ZNF446, THRB, DHCR7, PPP1R13L, C3AR1, TMBIM4, SGSM2, KIAA0040, LRRC20, RNASEL, GARNL3, COPB1, SEZ6L2, LIPA, CST4, TMEM87A, CACYBP, AP1S2, ASB6, MAP7, PARP11, RAD51D, CNNM1, ACSBG1, CFLAR, PCSK6, MFSD1, RAB9A
Column: mmc2.xlsx-S6-Unnamed_26

Genes (187): CCT6B, MAN2A2, CTSG, GATAD1, ST3GAL2, NPAS3, DNAH9, GUCA1B, DHRS3, CAVIN1, LLGL2, FOXD1, PKLR, ITGA9, KRT33A, PPP1R10, KCTD2, PPIE, IGSF1, RGS6, H4C13, KIF5A, SHROOM2, OVOL3, GRIN1, ETV2, SOX9, HOXA4, IFI30, GNAT1, POLR2F, APOE, L1CAM, HOXD13, MMP14, KRTAP5-9, TSPAN1, REEP2, NUDCD3, PAFAH2, B3GALT4, SORT1, CYP4B1, SULT4A1, TGDS, SHOX2, EFNA4, ARSD, PLP1, SAMD14, OR10H3, COL4A5, ORC1, CA3, MYH11, MAPKBP1, ZNF500, VSTM4, AGT, SCNN1A, RAG1, EIF3A, SAPCD1, PSEN2, BCKDK, IAPP, MMP19, DEFB1, GPR20, ABCC2, SZT2, SLC28A2, SLC4A4, ADAMTSL2, CCRL2, DEPDC5, ZBTB40, BRINP3, RGS4, GZMH, COL4A3, GTPBP10, CDK20, MAP2, CATSPERH, MLH1, MCF2, DDN, IRS4, SLC18A1, WDR77, KCNJ8, EHMT2, OASL, YJU2, BRCA2, ASTN2, KCNJ5, EIF4A3, MAST1, CCN2, UTF1, CALML3, TRIM15, IRF6, HCN4, RLBP1, LEFTY2, PTPN3, SOAT2, MYOM1, ADCYAP1, SGCG, GPER1, TNN, CENPF, WDR1, TUBB4B, NID2, SLC33A1, IQCE, UPK1A, SCHIP1, RNASE2, ADORA1, ZNF20, ANXA9, RBMXL2, DENND3, ZIC1, NTN3, SLC6A1, MPZL2, ADAM22, EXOSC9, THRA, NOS1AP, CRP, REST, CDK6, SYN1, SLC30A3, MTERF1, NR5A1, RFNG, KCNK1, DSC3, GABRD, SMG6, SLC12A4, S100B, KCNJ2, IGSF9B, BRINP2, TGOLN2, ADRA1B, HOXC11, PLCB2, PCNX1, NRL, CCN5, SCN7A, GNB2, CYP1A1, WNT11, KRT32, ADRB2, ARHGEF16, EPS8, CXCR3, EML2, ICOSLG, SCGB1D2, MTNR1B, LAIR1, DOC2B, ST3GAL1, KSR1, PTPRD, NHLH1, ABCD2, PLCB1, GRM1, EXT1, NOVA1, SPA17, CXCR1
Column: mmc2.xlsx-S6-Unnamed_27

Genes (200): EXOSC9, PRF1, C19orf53, UQCRFS1, TIPIN, PALLD, RBM14, PPP1R3C, BIRC5, RTCB, DSG2, TRIB3, MRPL12, SRF, MCM3, ETHE1, C1orf216, UBE2S, CENPF, MT2A, LAIR2, TSPAN3, NCAPG, PHLDA1, RFC2, TKT, TJP2, POLQ, KIF2A, ATP1A3, AURKA, GPSM2, MTCH2, PTGES2, BTG3, POLE2, NR1H2, NCBP1, PSMB2, RNASEH2A, DCTN6, PSMD7, TULP2, TTK, CXCR6, SEC23B, MXRA7, RPA3, ATP2A2, GRB2, WAPL, TYMS, CNOT7, SLC35F5, ATP5F1B, ALDH3A2, SSRP1, PSMA2, SLC25A6, TRIP13, XRCC3, COQ3, MRPL39, CTPS1, NDUFS6, PSMD3, FSD1, STT3A, BLTP3B, DDX41, HSD17B10, GLRX3, CDK2AP1, GRPEL1, TUBB, CCL1, CSNK2A1, KNOP1, MTHFD2, DCTPP1, POGLUT2, MRPS34, FASN, KCNK5, SNRPB, MED21, GSTT1, CFI, NFE2L3, LARP4, H2BC9, RAB38, CDK1, CDC123, YIF1A, RRM2, USP22, PEMT, NDUFS7, DUSP6, CD200, ENO1, MAOA, RRP7A, KCTD5, PTTG1, HEATR3, TIMM13, FGD6, DLGAP5, PRDX3, NFIL3, TRAPPC2L, WBP4, DPAGT1, GMPPB, GSTP1, BRCA1, NT5C, CHCHD2, PYCR1, CA2, GOLT1B, AK2, CHKA, CAVIN3, JADE3, FOXM1, PIP5K1B, NUDT21, SMC4, RMDN1, MCUR1, GMNN, GGCT, TPRKB, MRPS11, BLM, TMEM208, ADGRA3, GFUS, COX7A2, ACO2, NASP, FANCI, ALDOC, YBX1, UCP1, TMEM177, EMC8, GSS, ACOT7, VDAC2, MKLN1, CTNNA1, SPRED2, MICAL2, MRPL23, H2AC4, EGR1, TIMM8B, GMEB1, VDAC1, EIF6, TFB2M, SLC39A14, SHMT2, LGALS1, PDIA4, TUBB6, ASPA, PLA2G2A, GGH, CSF1, LBHD1, PAK1IP1, ESF1, MT1G, WARS2, SEC61G, AHI1, LRRN3, ESPL1, AOAH, TIMELESS, ETNK1, ATP5MC1, CCNB2, MYB, HDDC2, HSPE1, RAB11FIP1, TOP2A, GSTZ1, CD63, IL12RB2, ARPC5L, CDC45, KIFC1, OXCT1
Column: mmc2.xlsx-S6-Unnamed_28

Genes (5): C4A, C5, C3, C6, C2
Column: mmc2.xlsx-S7-Unnamed_1; mmc2.xlsx-S8-Unnamed_1; mmc2.xlsx-S8-Unnamed_10; mmc2.xlsx-S10-Unnamed_1; mmc2.xlsx-S10-Unnamed_10

Genes (8): CXCL9, CD8A, GZMA, PRF1, TBX21, CXCL10, GZMB, IFNG
Column: mmc2.xlsx-S9-TableS9_The_cancer_and_immunogical_singatures_for_comparisons_among_metastastic_samples

Genes (19): CLDN4, GATA6, ROR2, ZEB1, TAGLN, FAP, ZEB2, SOX9, FOXF1, CLDN3, LOXL2, CLDN7, TWIST1, CDH1, AXL, WNT5A, VIM, TWIST2, SNAI2
Column: mmc2.xlsx-S9-Unnamed_2

Genes (19): ADAM8, ACKR3, ACTN1, ADAMTS19, ADAMTS18, ACADVL, ABCG1, ABCD1, ADAM17, ADAM9, ACER3, ACVR1B, ABCC3, ABCG2, ABHD5, A2ML1, ABLIM3, ADAM12, ABHD8
Column: mmc2.xlsx-S9-Unnamed_4

Genes (41): PECAM1, EDNRB, ACVRL1, CLEC14A, JAM2, A2M, EBF1, SPARCL1, GIMAP8, CLEC3B, ROBO4, ADCY4, KDR, COL15A1, RGS5, VWF, RHOJ, LRRC32, CNRIP1, ENG, TEK, ADGRL4, PDGFD, ZNF423, ECSCR, ESAM, EMCN, CDH5, S1PR1, ADGRF5, TIE1, ADGRA2, CALCRL, ITGA9, PLVAP, TM4SF18, APLNR, MYCT1, GNG11, LDB2, PTPRB
Column: mmc2.xlsx-S9-Unnamed_5

Genes (7): HLA-B, HLA-C, TAP1, TAPBP, B2M, TAP2, HLA-A
Column: mmc2.xlsx-S9-Unnamed_6

Genes (14): HLA-DOA, HLA-DRB1, HLA-DOB, HLA-DQA1, HLA-DMA, HLA-DRA, HLA-DQA2, ADIRF, HLA-DQB1, HLA-DPB1, HLA-DQB2, HLA-DRB5, HLA-DPA1, HLA-DMB
Column: mmc2.xlsx-S9-Unnamed_7

Genes (10): CD4, ITGAL, SASH3, CCR5, CD53, NCKAP1L, LCP2, MYO1F, ARHGAP30, IL10RA
Column: mmc2.xlsx-S9-Unnamed_8

Genes (20): GNLY, GZMH, PRF1, IFNG, IRF1, CD8B, CXCL9, CXCL10, PDCD1, IDO1, CCL5, TBX21, GZMA, CD8A, GZMB, IL12B, STAT1, CTLA4, FOXP3, CD274
Column: mmc2.xlsx-S9-Unnamed_9

Genes (16): GZMB, CXCL10, CCL5, GZMA, IFNG, IRF1, IL12B, CXCL9, TBX21, GNLY, STAT1, GZMH, CD8B, CD8A, PRF1, PDCD1
Column: mmc2.xlsx-S9-Unnamed_10

Genes (6): HLA-C, HLA-B, TAP2, TAP1, B2M, HLA-A
Column: mmc2.xlsx-S9-Unnamed_12

Genes (8): HLA-DPB1, HLA-DQB1, HLA-DRB5, HLA-DQA2, HLA-DRB1, HLA-DQB2, HLA-DPA1, HLA-DQA1
Column: mmc2.xlsx-S9-Unnamed_13

Genes (10): IL18BP, IL1RN, IL4, IL13, IL11, TGFB1, IL10, IL1R2, TNFRSF1A, TNFRSF1B
Column: mmc2.xlsx-S9-Unnamed_16

Genes (10): CCL3, IL1B, TNF, CCL2, CCL5, CCL8, CCL13, CCL22, CCL17, CCL7
Column: mmc2.xlsx-S9-Unnamed_17

Genes (53): CASP8AP2, TOP2A, MCM2, NASP, CKS2, SLBP, BIRC5, RAD51, HMGB2, UBE2C, CDCA7, RFC2, NUSAP1, RRM1, NUF2, UBR7, NDC80, RRM2, UNG, TPX2, GMNN, CCNE2, CDC6, USP1, BLM, BRIP1, MCM4, MCM6, E2F8, MCM5, POLA1, RAD51AP1, DTL, GINS2, CHAF1B, POLD3, CENPU, WDR76, TYMS, CLSPN, CDC45, RPA2, UHRF1, DSCC1, EXO1, PCNA, MSH2, HELLS, FEN1, CDK1, TIPIN, PRIM1, ATAD2
Column: mmc2.xlsx-S9-Unnamed_18

Genes (44): CCNB2, NEK2, SMC4, CBX5, CENPA, DLGAP5, ECT2, CENPE, BUB1, CDCA2, PIMREG, CTCF, CENPF, G2E3, NCAPD2, GTSE1, KIF20B, CDC20, RANGAP1, ANP32E, CKAP2L, KIF23, CKAP2, CDCA3, TACC3, AURKB, JPT1, AURKA, KIF11, PSRC1, CKS1B, ANLN, HMMR, TMPO, HJURP, CDCA8, MKI67, GAS2L3, LBR, KIF2C, TTK, CKAP5, TUBB4B, CDC25C
Column: mmc2.xlsx-S9-Unnamed_19

Genes (14): FASLG, CD274, MICB, IL10, MICA, HLA-G, HLA-C, CCL5, TGFB1, CD47, PTGER4, ADAM10, HLA-A, HLA-B
Column: mmc2.xlsx-S9-Unnamed_20

Genes (41): HLA-DPA1, HLA-DRA, ICAM5, HLA-DMA, HLA-G, CXCL9, HLA-F, VCAM1, ICAM2, IFNG, HLA-C, HLA-DQB1, STAT1, HLA-DQA2, HLA-E, CCR5, IFNGR2, IRF1, ICAM4, PSMB9, ICAM1, GNLY, HLA-B, CXCL10, HLA-DOB, HLA-DMB, HLA-A, GZMB, IFNGR1, HLA-DOA, CCL5, ICAM3, HLA-DQA1, HFE, CCL4, PRF1, GZMA, CCL3, CXCL11, HLA-DRB1, HLA-DPB1
Column: mmc2.xlsx-S9-Unnamed_21

Genes (7): NKG7, GZMH, CD3E, CD2, PRF1, GZMK, CD247
Column: mmc2.xlsx-S9-Unnamed_22

Genes (1253): SAA2-SAA4, SLC34A1, SLC28A1, SLC16A13, BAAT, C2, AKR1B10, MARCO, PC, TRIB3, ASPDH, APOA5, BCO2, EPS8L3, IDO2, PAPSS2, OMP, HSD3B1, ASL, DHRS3, HPD, DBH, GLYATL3, F13B, ADAMTSL3, SLPI, C14orf180, MAB21L2, CALCA, KHK, CEACAM1, ABAT, CMBL, GLT1D1, MOGAT2, CCL20, RNASE13, SPDYC, SHFL, G0S2, MT1F, F2, MT1G, MLXIPL, MYO1B, PAGE5, CEACAM4, VNN1, TBX15, ANXA13, SELENOP, OASL, EPO, LGSN, NRTN, TMEM82, PNLIP, XCL2, EVPLL, AOX1, SH2D1A, AGT, POR, MYO7A, AOC1, LAD1, HSD11B1, PDE3B, PHYH, GATA6, GOLT1A, HAND2, MAT1A, UGT2B17, ALPL, PPP1R3C, ICAM3, HP, GREM2, LHX9, GGT1, GLS2, SERPING1, PROS1, CLDN22, GLDC, PLGLB1, SLC46A3, REG1A, CD2, ADH1C, MUC3A, ASPN, AGPAT2, ERRFI1, CES2, HAO2, MLIP, ACAA1, CD1D, ADGRE1, SERPINA11, PDIA5, KIR2DL4, C10orf62, LPA, C1R, IL1RAPL2, PDZK1, VIL1, LIPC, TRIM15, HJV, C5, SIGLEC12, MAB21L4, ANXA9, SELE, CCL5, UGT1A7, NAT1, TMEM238, CCL3, NR0B2, DEFA1B, RTN4RL2, ALPK2, ITIH3, SLC22A12, CYP27A1, APOA4, AKR1C4, TTC6, ERICH5, F12, IP6K3, APOH, LIPG, CEBPA, TECTB, CCL11, QPRT, FAH, SLC17A9, PCK1, SAA1, RGN, CYP17A1, GSTZ1, FCRL2, ABCC3, NAGS, RBP4, CPN2, NNMT, MET, IGF1, MTTP, SLC7A9, ACOT6, ITGA1, SYPL2, XBP1, CPB2, SELENBP1, C7, KNG1, SEC16B, SLC25A20, CYP4A22, ZAN, GCHFR, ESR1, HOOK1, UNC5CL, FOXA3, GZMK, GALM, MPPED1, AQP7, SLC25A47, OSGIN1, IL22RA1, GPAM, LILRB5, SLC15A1, HBM, CD14, FCGR2B, ALDH4A1, TXK, STEAP3, IL1RN, TMPRSS2, MTHFD1, KRTAP5-6, CHRD, H2BC12L, F11, HSD17B2, ANKS4B, PRLR, KRT18, CYP39A1, ACSM3, CFHR2, PGCKA1, SLAMF6, KISS1, ADAMTS17, ITGAL, PROZ, CTSG, RTL4, ABCB11, TNFSF14, ENO3, PIGR, SLC7A2, FAM151A, ACSM2B, RTP3, ACY1, PLEK2, NADK2, NCR1, IFNLR1, CCR2, CYP2J2, SLC27A2, AR, LGALS2, ESRP2, CCL4, AADAC, TTC36, PKP2, ALDH1L1, STEAP4, C8G, CLDN3, CTRB1, XDH, EFNA2, CCL16, UNC93A, NXF3, SHMT1, CCDC38, CCDC152, ALDH1B1, SYCN, VTN, CISH, MT1B, IGFLR1, HAL, CYP1A2, OIT3, DEPDC7, ARL14, FABP1, SERPINA3, TNFSF11, F5, INS-IGF2, KLRB1, C4A, CTAGE15, SUSD3, CLEC4G, GPR174, GNAT2, CAT, XCL1, STEAP1, KCNK17, PLG, TLX1, PFN3, REG4, CHRDL2, PROX1, KLB, XYLB, HK3, REEP6, LBX2, PEMT, ADH6, FAM20A, ASGR2, GADD45G, SLC27A5, DAO, ALKAL1, SLC6A19, CXCR1, CBS, CFHR3, GRB14, KRT8, PGLYRP2, ABCC6, CCL21, GIPC2, VTCN1, ST6GAL1, IGLL5, CTAGE8, ABCA6, PRM2, SLC25A13, SERPINA7, SMLR1, CRIPTO, CLPS, IL1RAP, AMBP, A1CF, AFP, EFNA1, SHD, IGFBP1, SERPINA1, UGT1A1, SFRP5, ACTR3C, FITM1, COL18A1, HNF1B, VWCE, IGFALS, CFHR1, BHMT2, CLTRN, SALL1, ARSL, UGT1A9, LEAP2, ADGRE3, ITIH1, PF4, FXYD2, ACAA2, ALB, FURIN, CIAO2A, DEFA4, LMNTD2, PSD4, AGTR1, SLC2A2, PRF1, SHBG, HPR, SPR, CCL18, CTAGE4, HYAL1, ADRA1B, TMEM92, CETP, CHDH, IAPP, GZMH, SLC6A1, ENPP1, PCSK6, CYP4F22, NUGGC, SLC40A1, SLC3A1, SLC37A4, SLC41A2, BDH1, TJP3, C8A, SERPINF2, SEPHS2, FASLG, FCRL1, IGSF9, IL2RB, MYO5B, ATP2B2, INHBC, CYP2C19, BHMT, SACK1F, KMO, SCML4, MFSD2A, ENTPD8, TENT5C, SLC25A10, SDS, GJB1, TM4SF4, ABCC11, SEC14L3, SOWAHB, ABCG5, TSLP, FMO4, FCN1, POU5F1, ACSM2A, CXCL2, SIGLEC11, TMEM45B, GCH1, RARRES2, TRPC5, ANGPTL6, CYP3A43, NLRP6, TMT1B, AHSG, LGALS4, CHRNA4, SULT1B1, P2RY10, ALPI, ENAM, TAT, BST2, CD5L, MOGAT3, ANGPTL3, AVPR1A, MIP, SPINK1, TOX3, RBM46, PLEKHG7, RNF128, CYP8B1, PLCZ1, KYNU, KIF12, SLC22A3, CYP4V2, MAOB, PRODH2, C11orf52, SMIM24, PKLR, LRRC19, SEC14L4, APOM, INMT, LAG3, ONECUT2, GPD1, FZD5, BCHE, PADI4, SLC10A1, DAZ1, XAGE3, CFHR4, PCK2, TIMD4, RCL1, UGT1A4, CRB3, HAMP, SLC67A1, B3GNT3, MUC5B, CEACAM16, SACK1G, TRPV4, HABP2, GYS2, TMEM270, TRIM10, MZB1, ADRA1A, CNDP1, ANGPTL4, TRIM55, SAMD5, RHOD, CLEC1B, REG1B, SLC6A13, CLDN1, FN1, CD244, TCF21, ELF3, P2RX3, MLPH, PFKFB1, EXOC3L2, ATF7IP2, TKFC, IL32, CR1L, ACADSB, PCSK9, C3, FCAMR, MOCOS, ZDHHC19, PXMP2, FAM163B, GPR88, RNF186, ACADL, SIRPG, FUT6, CXCL9, EPHX2, MARVELD3, SHROOM1, HNF1A, LRRC8E, GLYAT, IGF2, TFR2, RGSL1, HGFAC, NCMAP, FMO5, SLC51A, PRAMEF15, SLC17A4, TCEA3, TMED6, UGT2B15, RHBG, APOB, THPO, DDT, STAP2, CCL15, DNASE1L3, SLC2A10, CRYZ, TBX20, BHLHA15, APOA2, FGL1, SCUBE1, PANK1, SLC35C1, ART4, CIMAP2, FCRL3, PF4V1, GHR, MROH2A, MT2A, DMRTA1, PLIN5, KDM8, NPW, PAQR9, CCL14, C2orf72, SLC38A3, SALL4, CDH1, MS4A4E, AGMAT, ACOX2, SKAP1, GSDMD, DNAJC22, ITIH4, NKG7, ITLN1, CELA3B, MSRB1, ZG16, UROC1, SERPINA5, ERLN, C4BPA, OXER1, NLRP11, ARG1, EHHADH, FAM47E-STBD1, CES1, MBL2, SPRYD4, CA5A, GPX2, TRIM31, SLCO2B1, IGFBP2, ABCC2, C4B, PZP, EVA1A, SULT2A1, HNF4G, C1S, ANXA10, BPIFB2, IGSF23, AMDHD1, CELA3A, ACKR5, FCAR, CD96, SPIC, TPPP2, ST3GAL1, FOXA2, ALDH1A2, KCNE1, SCTR, ESPN, ACOT12, UGDH, SLC13A5, RIDA, GLYCTK, DCXR, HBD, CYB5A, C1orf226, REG3A, CFAP57, GDPD4, COLEC11, ADM2, ACY3, MST1, C9, SFXN2, CLDN14, RD3L, GJB2, ENPP7, FGF21, ZYG11A, ECHS1, SLC1A1, HAPLN4, AGXT, GALP, RNF113B, APOF, LCK, PLAC8, TMPRSS6, APCS, ALDOB, SDSL, CLC, GDA, ITGAD, USH2A, MROH2B, FCN3, CLDN2, SLC22A11, CYP1A1, SLC19A3, UGT2A3, INS, LY9, HPN, LRCOL1, C6, MARVELD2, ORM1, AMHR2, F10, CD48, CYP2C18, SEPTIN4, PLA1A, BMP5, SLC39A5, H4C11, TLCD4, KPNA7, SERPINA4, RND1, ECHDC3, CYP2A6, SULT1E1, PTGR1, CFHR5, KLRC1, GNMT, CUX2, GATA4, MPST, RBM47, CYP7A1, FLVCR2, GDF2, TDRD15, FGB, TTC38, SIGLEC1, FBXO39, TBX21, GCKR, SIGLEC7, LECT2, SLC22A9, GCGR, CEACAM20, GOLGA6A, ACKR2, MEP1B, TSKU, PON1, SLC22A24, FGG, RHEX, GSTA1, LIME1, CARD10, IGFBP3, LEPR, FTCD, MIOX, ADCY10, PDILT, GOLGA8M, PLA2G1B, TMEM176B, CYP2B6, CIDEB, FNDC4, HGF, CXorf66, A2M, IHH, CCDC158, CNGA1, SAA2, CD40LG, UGT1A8, HOGA1, SAA4, APOC1, HPGD, DHRS2, SLC22A25, MASP1, GZMA, GBP7, FUOM, HS3ST3B1, CYP3A5, LRRC3, CYP3A7-CYP3A51P, BMP10, TP53INP1, GDF7, ADAMTS13, ACAT1, RNASE4, DDTL, KCNN2, COLEC10, C11orf86, SLC22A10, SELP, SUGCT, SLCO4C1, PLEKHG6, SLC23A1, SARDH, SLC2A9, CDA, PROC, PALM3, CAPZA3, MAJIN, PRAMEF10, CYP2C9, HSD3B2, ENPEP, DCDC1, PRAP1, RAB43, ACADS, TMPRSS9, LRAT, CYP2C8, C1orf210, G6PC1, ADI1, TBX10, C8B, MUC13, TMEM150B, CYP26A1, PDIA4, OR10J5, CD3G, RFPL1, CD3E, ABCG8, ADGRG6, CHST4, PLIN2, HSD17B13, PLA2G12B, SLC5A9, ACOT4, SLCO1B3, HAO1, RIPPLY1, CHMP4C, AKR1C1, ADRA2B, MTHFS, A1BG, ANGPTL8, PKD1L3, CLEC12A, JCHAIN, TRABD2B, S100A12, CASR, NAT2, HSD3B7, NR1I2, SOAT2, DPYS, ADH7, UBD, UGT2B10, SDR42E1, CXCL13, PBLD, HHEX, ABCB4, FAM170A, MS4A6A, CES3, EPB41L4B, PNLIPRP1, HRG, SLC17A3, UGT2A1, GK, MBNL3, CREB3L3, PLAAT2, PTPN3, ASB9, TMEM37, SGK2, SPRR3, NTF3, FFAR2, CPN1, ASGR1, GMNC, NPBWR1, KIR2DL3, IGFBP4, SLC17A1, IQGAP2, OPRPN, SPACA1, APBB1IP, IFNG, KCNK5, RBP5, PLCXD2, APOA1, CPS1, GPLD1, CRYBB3, AQP3, GAS2, MUC6, CBLC, HNF4A, PTPRH, RIPK4, REN, PDX1, KIR3DL1, CYP2A7, TTR, KIR2DL1, PRSS8, AQP9, MAN1A1, EXOC3L4, UGT1A3, TGM2, TDO2, CLEC10A, MT1A, ACMSD, BCL2L10, APOE, CYP3A4, ACSM5, GDF15, PRSS2, LRG1, F9, CHI3L1, CDHR2, CFH, GUCA2A, GPRC5C, KLHDC7A, SYNE4, CRX, SCP2, INSIG1, ALLC, RASSF6, RFPL4A, AKR1C3, HSPB9, FYB2, GAMT, LCAT, TMEM176A, FAM9B, HSD17B3, ETNPPL, NEURL3, BCL3, CCDC198, DGAT2, AKR1D1, CRHBP, GLOD5, PYHIN1, GOLGA6B, APOL6, FETUB, HORMAD2, CNR2, TSPO2, CCL19, TTPA, GP2, CYP4A11, ALDH1A1, LBP, MOGAT1, CHST13, BLNK, MT1X, ADGRG7, SERPINC1, RFPL4AL1, LRRC31, WDR72, FGGY, SLC13A2, PNPLA3, AMN, TRIM40, APOBEC3A, GLYATL1, SUCLG2, BAIAP2L1, PAH, CGN, FCRL5, MMP15, FOXA1, INHBE, PECR, TREH, SERPINE1, C4BPB, DEFA1, ANO1, DPPA4, SHH, ALDH8A1, C3orf22, IYD, UGT2B4, DMGDH, EBP, MIA2, TCIM, CTH, OR2B6, PPP2R1B, PON3, CES5A, CP, ELFN1, PRG2, CFI, GATM, AZGP1, SORD, FGA, GPT, RDH5, SPP2, SLC43A3, APOL5, SLC43A1, DHODH, SLC39A14, BLK, DCPS, AGMO, NR1H4, ADSS1, CST7, CRP, FGFR4, SLC25A52, SUCNR1, MASP2, TF, SULT1A1, PLGLB2, SEC14L2, STAB1, CYP4F2, ASS1, ACE2, COX6A2, IDH1, MS4A1, HGD, CLDN7, MYOM1, GRTP1, CAPN12, PLA2G2A, CYP4F12, RAB20, KLF15, CYP4F3, SRD5A2, LILRA5, LSR, MRC1, PLS1, AGXT2, PIK3AP1, TFPI, DEFB132, ITIH2, XPNPEP2, CYP4F11, TCL1A, ACSM1, ADAMTSL2, EPHX1, DSG2, AHSP, TTC39C, CLRN3, CYP2D6, KLKB1, SYT7, HMGCS2, PCTP, GZMB, SERINC2, AKR7A3, CXCL6, EOMES, DECR2, DDC, PLIN4, CYP21A2, ANPEP, NOTUM, SLC6A12, ONECUT1, SLAMF7, TRPM8, FMO3, LILRB2, CPED1, CD3D, OTC, SERPINA10, SLC22A7, HPX, CMTM8, FAM180A, SNTB1, TGIF2-RAB5IF, RAB17, TST, HSD17B6, IL27, LRTM3, NAT8, SLC25A15, CYP2E1, FCN2, GNAT1, SEMA4G, ACSL5, UGT2B7, LLGL2, CYP2A13, HAAO, PLIN1, OGDHL, NUTM2F, HMGCL, RGL3, SERPINF1, UGT1A6, AFM, PRG4, THRSP, DPP4, FAM9A, MGST1, TMEM220, TTLL2, ANG, UGT3A1, TMEM184A, GSTA2, FAM110C, DIO1, SLC22A1, LRP5, PRM1, ADH1B, CYP3A7, TM4SF5, LCN12, PIPOX, SULT1A2, FRK, SLC26A3, DEFB1, TM6SF2, ETNK2, NR5A2, NT5C1B, CHST9, CDO1, HSH2D, PRSS1, IRF8, DNMT3L, SERPIND1, SLC25A18, LCN2, SLAMF9, PPP1R3B, SH2D1B, PROSER2, APOL1, STARD5, CCNP, TERB2, CRYAA, RDH16, GNRH2, ENTPD5, ACSL1, H2AC7, UGT2B28, SDC1, APOC4, SLCO1B1, CLDN23, CFB, STARD10, SLC47A1, DHTKD1, RORC, UBASH3A, FRRS1, SLC17A2, PRAMEF8, CD302, MT1H, APOC2, PRRG4, FGF23, APOC3, UPP2, DEFA3, PIK3C2G, SERPINA6, GPR18, CEACAM3, SLC30A10, FST, NR1I3, OXT, NPC1L1, C1RL, DNAJC12, STAB2, LIPF, RETN, GLTPD2, TFF1, SMOC1, H3C6, UGT1A5, PDE11A, ADHFE1, GPR171, SMCO4, LDHD, PKHD1, ORM2, CCL23, UGT2B11, ECHDC2, FBP1, SLC38A4, IL6R, TPRG1, F7, NEU4, TFF2, GC, ATF5, ADH1A, ZNF648, TRAT1, AKR1C2, CDHR5, STPG3, PPP1R1A, OAF, GUCA2B, ASPG, TNP1, UPB1, ARID3C, SCGN, SCARB1, PPBP, CLEC4M, GATA5, RBKS, ADH4
Column: mmc2.xlsx-S11-TableS11_Liver_tissue_special_genes_by_comparing_the_normal_tissue_and_other_normal_tissue

Genes (31): LAMC2, CA9, C19orf33, LAMB3, MMP7, FUT3, ITGA3, KRT7, CFTR, CEACAM6, ITGB4, USH1C, S100A14, ATP1B1, MISP, KRT19, CEACAM5, PEG10, WFDC2, MSLN, CXCL1, PI3, SYT13, ANXA4, HKDC1, SCNN1A, MYRF, KRT23, MYH14, MUC1, KLK6
Column: mmc2.xlsx-S12-TableS12_LMCIF_genes_from_the_comparison_results_of_LMCIF_special_cluster_vs_others_clusters; mmc2.xlsx-S13-TableS13_LMCIF_genes_coefiecients_from_the_comparison_results_of_LMCIF_special_cluster_vs_others_clusters

Paper: PMC11258657 (part 2 of 2)
